Paper: PMC11499997
Gene lists read by software from the paper's tables and supplementary files (Rummagene). Names were converted to human gene symbols, whatever the organism studied; row order is not kept.

Column: 41467_2024_53227_MOESM1_ESM.pdf-3-Unnamed_6
Genes (7): C5, C3, C12orf57, C2, C4A, C7, C6

Column: 41467_2024_53227_MOESM4_ESM.xlsx-Fig3e-Gene
Genes (326): MTHFD1L, NUDT3, USP22, ABCB5, CTNNB1, HNRNPA0, MAP4, RPL37, ABCC2, AEBP1, EIF3K, MYO10, TRAPPC5, CHCHD3, CLIP1, PEBP1, RPLP1, CCND1, RUFY3, TLE5, NDUFV1, PDCD6, SARAF, LCORL, PYGB, NAV1, HLA-DRA, CHMP5, HMGN1, RPS23, IL1RAP, TFAP2A, RPL24, RPS5, DBI, RPL28, ZNF106, TIMP1, RPL10A, P2RX7, COX8A, ZNF428, PPDPF, RPLP0, BACE2, HNRNPA2B1, PTPRM, IFI27, ST3GAL4, NAALADL2, HLA-DRB1, ABHD17A, XAF1, H1-0, DDAH2, NBL1, YME1L1, KYNU, MMP17, KIF5B, SEC11A, ID2, DLGAP4, RPL15, TOMM5, RPSA, HTATIP2, PPIB, SEC11C, RPL32, PPP1R11, ID3, EEF1A1, SFSWAP, MRFAP1, UST, RPL6, TSPO, FSCN1, RAB38, NAT14, RPL35A, NDUFC2, TPGS1, BTG1, PHGDH, RPS2, NDUFS8, RBM4, HLA-E, ARHGAP21, FXYD5, RPS27, RAC1, CALD1, COL9A3, NRCAM, CD44, SELENOS, RPS15A, EI24, HSPA5, MRPS18C, RILPL1, GLO1, LIMA1, MX1, IMMP2L, NRG3, PTTG1IP, PKNOX2, DBNL, NQO1, PSAT1, ATP5MG, TMEM165, RPS11, MITF, UBXN4, SEPTIN7, BOD1L1, EPS8L1, SNCA, RAB32, PRKG1, RPS14, OPTN, NIBAN1, RCAN1, TMEM147, ARHGAP24, MICOS13, TPM4, ATL3, DCPS, FYRD1, SHTN1, CHCHD10, HSP90AB1, NHP2, NAMPT, RPS27L, RPS7, RPS25, URI1, EIF4H, NDUFB2, ARPC1A, RPS3A, CEP15, ATP5F1E, VPS26C, BANF1, PEPD, SORCS1, DPYD, SEC31A, ANK2, BSG, ARL2, EFHD2, UBXN1, ARHGEF2, RPS16, GIPC1, CELF2, RACK1, LDHA, RPL9, HSP90AA1, FER, MMP2, RPS10, YWHAZ, CIRBP, LSAMP, SCCPDH, ETS1, SELENOK, RPS12, GNG7, RPL23, FCMR, CAPN3, RPS15, AFAP1L1, RPS19, HTRA1, UBB, KMT5B, JUN, PLSCR1, POLR2E, RPL11, CFL1, ATP5F1D, RPL22, IGFBP7, ASAH1, RANBP17, LAMTOR1, DUSP4, RPL18A, PSMA4, RPS28, FRMD5, RPS8, HMOX1, PLTP, ATXN1, TIAL1, TYR, UQCR11, XYLT1, SOX5, CAPN1, PTTG1, RPL18, INPP4B, ARPC1B, CDK2, PPFIA1, CBX4, PHACTR1, GMPR, MT-CO3, MRPL22, HYCC1, RPS3, DNAJB1, ASPH, MARCKSL1, TMSB10, MGST3, ATP6V1G1, GCLM, EEF1G, RPS21, NDUFA11, CAMTA1, FDPS, SGK1, CYGB, TSPAN31, SNX6, ATM, COX6B1, RASSF3, HSPE1, PDZRN3, CRYAB, MT-ATP6, EHBP1, CPEB2, TALDO1, CIB1, TOMM7, ABLIM3, UQCRB, GSR, FAU, MX2, WARS1, COX5B, TCEAL9, CYTH3, RPL13, STING1, ARSG, RPL27, TYMP, GLI3, SLC22A15, ANXA1, EIF2AK2, TMEM126A, DYNLL1, FAM89B, CCDC85B, NUPR1, SYTL2, TMEM106B, LONP1, HMG20B, FAM114A1, MFSD12, CAP1, MIMS2, IFNGR2, MTDH, CXCL8, ANKRD17, CEBPD, MXD4, MAP1B, TTLL7, B2M, CTSD, ATP5PO, GPNMB, RPS26, RPS18, IRS2, TBC1D5, TKT, NCAM2, NPM1, AIP, IDI1, EEF2, TMEM140, RNF187, TXNIP, MED13L, RPL26, CD164, HLA-DMA, SOX4, IFI6, HSPA1A, TFPT, FN1, DNAJC1, FYN, RPL36, SLC16A6
